Gene lists read by software from the paper's tables and supplementary files (Rummagene). Names were converted to human gene symbols, whatever the organism studied; row order is not kept.

Genes (10): BBS9, C12orf57, C2, C3, C4A, C5, C6, C7, SUPT20H, TBL1XR1
Column: jo5c02242_si_001.pdf-22-24_2

Genes (5): CD82, CKLF, MIEN1, POLR3F, POLR3G
Column: jo5c02242_si_001.pdf-23-O29

Genes (6): BBS9, C12orf57, C4A, C5, C7, TBL1XR1
Column: jo5c02242_si_001.pdf-23-C2

Genes (6): C2, C3, C4A, C5, C6, C7
Column: jo5c02242_si_001.pdf-23-O1; jo5c02242_si_001.pdf-23-C20

Paper: PMC12797292
